Paper: PMC13402033
Source: Rummagene, which extracts columns of genes from supplementary tables. Genes are given as human symbols even where the study used another organism, and not in the table's order.

Column: NIHMS2185007-supplement-Table_S1.xlsx-Cell_line_Long-read_RNAfusion-Unnamed_2
Genes (1286): FOXP1 RAB11FIP3 SNRPD3 DCP1B NET1 CLYBL RHOBTB1 MAPRE2 XKR9 RHOQ MROH1 HECTD4 MTFP1 MCTP1 GNPTG IMPACT TCF19 LINGO2 YEATS2 RABGGTB SLC35D4 RPS20 GTF2B NAA25 DDX10 ATPAF1 DGUOK MCM6 CFD STARD3 ALG13 TSFM IPO7 SRPK1 SBNO1 ZNF808 NME2 TSPAN10 ABCD3 DEK TFDP2 CPSF6 RNF170 STAT3 SPSB3 SLC71A1 AP5S1 GINS4 STT3B PDZRN3 CEP63 EIPR1 INSYN2A PTBP1 ZDHHC1 PARK7 MATR3 SRSF7 MACROD2 MAP3K11 ANKRD27 RBM10 CDC42BPB GLG1 RAB22A REV1 MZT1 ARMC9 TRIM37 DENND4C FRYL HNRNPH1 FOXRED2 AGPAT4 PRR5-ARHGAP8 RRP12 PNISR RUFY1 INPP5F PRDX5 ATG2B CSNK1E SET DNAJC11 WDR45 HNRNPA2B1 HMG20A RPL7A CDKL1 DCP1A NUP85 FKBP10 GNL3 MYEF2 CYTH3 ZNF714 REV3L PNPLA6 PHF20L1 FKBP11 CAMK2G EHBP1 STX10 SRP9 MPV17 CLN6 TULP4 ATP5MC2 BID SCML2 PPFIA1 SPAG9 IBTK TYW1B RGL1 EGFR ZNF227 LDB2 POLR3K CHCHD3 ITGAV WWTR1 SERAC1 ZMYM2 DMTF1 MRE11 TMEM43 CAPRIN1 CD44 SIL1 POFUT1 DRAXIN RNF215 DGKQ ZNF704 RPL10A GMPS EZH2 PAAF1 B3GNT2 RAB2B MCPH1 RHBDD3 KAT8 TMTC2 AIG1 ACVR1B TRNAU1AP EIF4A3 LPIN2 NRP2 LIPH CNOT2 TRAP1 ADGRA3 PRKD3 PPM1G GTPBP4 LRPAP1 NCOR1 POLR2J COL12A1 TCF12 TPM3 GDI2 IP6K1 MRPL12 PDLIM5 FRAS1 MAGI1 DPH6 SEMA4B AMBRA1 METTL17 RCC1 DLAT DTNA SULT1A1 RPS5 ARL5A ACAP3 SND1 EIF4A1 SP3 ZNF7 DIP2A UBXN7 SDF2 SYT9 GDF15 RNF168 SSBP4 NDUFB5 UBE2D3 GTPBP10 DEGS1 PDIA5 ZNF66 CCNB2 RAB6A TXNRD1 RRP36 ATL2 DHX36 CCSER1 SEH1L DNM3 LYRM4 NAGLU ARHGAP12 SMS TUBGCP3 JAK2 ASCC3 MAP3K21 PAK5 ANKRD28 RNF126 PSEN1 FBXO17 CEP170B UBL3 UBAP1 DVL1 COQ10B SLC27A5 TNRC18 STARD9 MAT2A TUBGCP4 RPL12 HSPA5 GEMIN7 SLC36A1 SHISA8 PARN CRIM1 SENP7 PAN3 HPS3 TMEM138 INTS3 SLC7A2 EIF3C GLI3 RAPGEF1 DOCK3 ARID4B SEC61B MEIS3 STAU2 RALGPS2 SIPA1L2 EPHA3 CYBC1 LGALS4 RPL22 MIER2 HS3ST3A1 NSD3 TIMM9 LGMN DST FAM20C HAS3 RAD21 SPAG6 RBM14 CDC42EP5 DYNC1I1 COPE INSIG1 PDXDC1 LIN54 NASP CYP51A1 SETD5 ACYP2 ANKRD11 POGZ PLCB1 CEMIP PKP4 AHCY LRP12 RCC1L KPNB1 BCL2L13 CERS6 SMOC1 DLC1 RBBP8 WDR89 GON7 MYH9 KIAA0319L TUT4 LSM12 EIF2AK1 GRAMD4 RAPGEF4 LRSAM1 GAPVD1 HNRNPDL RPL10 RACK1 ARHGAP29 ARID2 ESD MAN1A1 CHN1 GORASP2 MRPL39 HSPA9 EDIL3 DDX3X HDHD3 IGF2R USP54 FHOD3 DACH1 MAP3K7 DENR NOP14 NPRL3 LMBR1 RHBDD2 SCLT1 RPS12 JAZF1 KIF1C HSPA8 AFMID GOLIM4 PFDN2 SOCS5 ARPC3 LIMK1 SLC20A2 RHOBTB3 HNRNPC SUMF1 NUP93 NOAZFP MAPRE3 TTLL11 ZBTB1 CARHSP1 POLA1 C1orf50 HPCAL1 RAB40C SEMA3A PLIN3 PBK FBH1 ARSG CRTC1 EFTUD2 MKLN1 G3BP2 CLTC SLC19A1 ERC1 SLC38A10 CDCA7 FSTL5 ATPAF2 SUCO PUM1 SECISBP2 ZFX RHNO1 INTS1 PRPF39 PKM TRIM14 MTUS1 ATP1A1 ADCK5 VEZF1 ANO7 DIS3L2 RPRD2 NBPF1 RP9 SPICE1 EML4 MILR1 KIF13A USP47 YTHDF2 SSU72 PRUNE2 CLOCK ANP32E IARS1 SBF1 KIAA1143 CPD AGPS CTSC GCA SCAMP1 DDX18 ZCCHC14 SEC61A2 CERS5 CCDC32 RAB7A CUX1 ZNF618 TBC1D31 SKA3 CYSTM1 SLCO4A1 SCLY RAB28 EIF3G SMC4 TBC1D22A ADIPOR2 IL4R HAUS6 STRN4 ZNF644 BZW2 CTSB GATAD2B CENPH TMEM87A SLC7A6 PPIA SMURF2 MOSPD2 LAMB1 OSBPL7 ATP5PD RECQL5 RPS24 SINHCAF PRAC1 MAST2 RIC1 UXS1 YY1AP1 THOC1 AFDN VSIG10 ATN1 CACNB4 NSD1 ODC1 MAGI2 PCNP E2F8 GMDS TRIP13 MBP DAGLB TAX1BP1 POMZP3 AUH TNPO1 TCFL5 DYNC1H1 ADH5 NACC1 RORA CUL2 ORC3 PIH1D1 IVD XRN2 NFIB SENP5 PPP4R3B ADGRL2 ARCN1 MSI2 ATP11B TXN HS6ST3 YWHAG NCOA3 ASAP2 DLST PHC1 MTA1 DCUN1D1 TNNT1 YWHAE TGDS PTK2 TNS3 PLAT PSMD4 CEBPG UTS2B TBC1D30 VPS13D IER3IP1 DOT1L UBE2G1 TXLNG POLH RBBP4 TTL DYNLL1 CDX2 PHF8 ZNF85 TASOR2 CTSL UBQLN1 CLMB ELP2 PFAS SLC1A2 CPSF3 ATXN7 SDCCAG8 PRKACB MYC NOL6 NDFIP1 MRPS35 ARFGEF3 ENAH FOXN4 USP6NL CLPX ANKLE2 NHLRC2 THRAP3 NOL4L ACER3 SDK1 ZBTB44 UCK2 EIF4G3 EPS15 KRT8 PLBD2 COX7A2L ZNF738 HYCC1 LCOR NOL11 IST1 NISCH GPATCH2 MAFK IFT20 SUPT16H RSRP1 PHKA1 COL4A5 HOXB3 QSOX2 NUP214 SETDB1 FAM114A2 MAD1L1 ANKRD52 NECTIN3 LSM14B LIMD1 ZNF652 UBR4 BRI3BP NPEPPS PDPK1 RPL23A NR2C2 KLHL8 STRADA DCAF6 FNTA FYRD1 LRRC61 EXD3 RNF43 CEP192 EXOSC9 RPL27A LAMC1 PPP2R2D ATP5ME ATP1B3 CHFR TAFA5 LRRC49 COX15 TWSG1 EYA4 UBXN2A THBS1 OGDHL SAV1 MTMR2 NOP56 GLOD4 MICOS10 ARPC4-TTLL3 PLOD2 PPHLN1 NUP160 ASPH WASHC1 NCOA6 RICTOR R3HCC1L TBC1D5 NCOR2 RABGAP1L TMEM132A LTBP1 SRSF1 CDC40 SRP54 YAF2 BCKDHB ZBTB2 WDFY2 HNRNPA1 ITPRID2 IMMT STAG1 PABIR3 FARS2 OSBPL10 TP53BP1 WBP1L BSG SAT1 ZMYND11 RNF213 PSMD2 SRGAP2C SLC16A10 LDLR KDELR2 SDC2 DAZAP1 NPAS3 CCNI TARDBP CKAP5 LRRFIP2 CDYL2 RBM23 CSPP1 ENDOV MDM2 GNG12 BLTP3B CCNG1 TTLL7 CDHR3 AFF1 EIF4EBP2 GULP1 HSPG2 USP32 ZFPM2 GRB2 LDLRAD4 FAHD2A TJP1 MRPS17 PSMB6 GPHN TMEM131L R3HDM2 SHB TET3 ASAP1 SPIN1 H2AC6 FAM135B SRGAP2 REEP5 CEP131 FAM241A UIMC1 JMJD1C CDH1 CELF1 GIGYF2 PPP2R5E PSMD3 GMNN FXR1 PANK2 COMMD1 FSD1 RERG WAC MRPL40 VPS13A PDCD6 PHF19 EEF2 HNRNPR COMMD8 CYFIP1 SPC24 CSE1L DELE1 RNF216 AFG3L2 FNDC3A G6PD EXTL3 RBM39 CCDC12 MAP2K3 ADAM17 ARHGAP39 CCDC178 CANX CCT3 ERBIN CASD1 MAP4K3 ALG14 ADGRG2 NMRAL1 PDE4D TENM2 TPD52 TXNL4B TANGO2 CDK14 HDAC4 TFPI2 TRAPPC10 CTTN RPS6KC1 ACYP1 DENND1B NT5C2 MARK1 KANSL3 FKTN RBM12B KDM4C PTBP2 MIS18BP1 TMEM106B PPP2R3A DENND3 SPECC1L NEURL1B MPZL1 ANKMY1 FNBP4 RAP1B WASF3 TRHDE DNAJB6 USP3 PKIA ABCD4 TNFSF15 TAF9 PEMT RRBP1 ATL3 CHSY1 RPS6KA3 ABI2 VPS50 OGT NUFIP1 PSMF1 FRMD5 GABRA2 SS18L1 FKBP2 NUP35 PPP4R1 SMYD3 MYLK VOPP1 DPH7 RSRC1 D2HGDH MRPS5 HMGA2 NCOA5 BBS9 MCU CCT2 DGKE CCAR1 AP3D1 PPP1R13B THOC5 SCYL1 ATRX HSD17B11 PTPRK FDPS EPHA4 ERMARD PHRF1 ZDHHC4 EML1 C22orf39 EIF4A2 CSNK1G2 SLC10A7 UROS FAF2 CLNS1A PPFIBP1 GRB10 KHDC4 PRRC2C PCDH15 ORC4 MED31 SS18 NRIP1 RFX3 PPP3CA MCM3 GAK RAPGEF2 TSHZ1 WDFY1 EIF4G2 NAF1 FAM135A POLDIP3 GRSF1 BCCIP MPRIP DTX3L PIAS2 ZNF726 MACROD1 PLEKHA6 TTC1 NCLN SLC25A39 FGFR2 PRRC2A USP12 MLEC USP20 FBXO11 ZNF777 GPC6 DRC4 GPR75-ASB3 MTHFS PAFAH1B1 GAREM1 PABPC1 GTF2H1 CDH4 ZC3H15 MRPS6 CEP95 AP1AR NDRG3 ITGB1BP1 PRKD1 PMF1-BGLAP C3orf52 BNC2 ZBTB25 AKAP13 TCF25 SLC45A4 SDF4 ANTXR2 ZNF512 EEF1G PRKAR1B RPL35 WDR36 IQCJ-SCHIP1 METTL8 LARGE1 EIF4E RAI14 NPAS2 RTTN POLR2J3 MEMO1 XPO5 PDHX DNAJC10 NFRKB MYO1E MYO6 EXOSC10 HK2 XPO6 USP34 PNKP EEF2K SBF2 USP39 DTNB PACSIN2 PCCA PRR5L ZNF543 TPR PCM1 HNRNPK PPDPF SLC35F3 MAT2B LMNB2 CORO1C PCDHGC3 TBC1D8 SMYD2 BMPR1A REXO1 TP53 PEAK1 GJA1 NLN UPF3A FER1L6 PSME2 TUBB AGAP1 NUP210 NDUFA12 DYNC2H1 OSBP2 ZNF639 OSBPL8 PDIA3 SCMH1 TLK1 WDR90 AAMP TMEM87B SPRY4 RPL37 EPS8 SNURF GATD3 FOXP2 MYO9B DNM2 SNRNP200 NUCB1 TMEM117 BAIAP2L1 RREB1 ATP6V1E1 ATF6B LPP CSTF3 SPDL1 PPP1R16A USP40 VPS8 ADGRL1 SERINC5 HMGN4 HECTD1 NEK6 LYPLA1 ECPAS ZDHHC14 PRKRIP1 PDSS1 GGPS1 TAF1D FBXL8 ASMTL B4GALT5 EEF1D ATP5F1B SGMS1 MMP16 TPCN2 CCDC102B PRKAR2A TUBG2 RASAL2 RRP1B RASA1 PALM2AKAP2 MEF2A KDM2A CDK5RAP2 PAIP1 ARRDC2 ATAD2 G2E3 HSF1 SAMD8 ATG5 H6PD RPSA FHIP1A COL22A1 ADAM22 PSPH UBA2 MOB1B CEP112 EXOC7 KHDRBS1 STIL MBNL1 SNX1 KIF21A ADAM12 GINM1 LPCAT1 RAB11A MTMR6 VMP1 KIAA0040 MAML3 TNIK MIPOL1 UBE2Q2 PIF1 ATP8B1 BCAR3 GOLPH3L SIN3A RARG MAP2K1 NR6A1 RPS3 ZEB1 PPARD CLCN5 LDLRAD3 GEMIN6 INIP PIPOX NOPCHAP1 ILF3 RABGAP1 STPG4 CTDSPL ATM PSMA3 UBE2E1 NRDC PDIA6 RHOA RALA NBEA MMS19 KIZ NECAB3 NAV2 URI1 PAPOLA CMPK1 KMT2E EPC2 CEP83 PTEN PLPBP NHSL1 SMARCC1 MRNIP DNAJC1 DIXDC1 ARIH1 ITCH FKBP1A GALNT10 MYO1B INVS ETNK1 ROCK2 ANKH AP2A2 DHX29 PIGF PFDN1 IFT43 MTHFD1 RBM6 RBL2 EPN2 PAPSS2 DCAF16 AFAP1 TRAF2 SORD SPINT2 ENOX1 SLC25A37 MRPS25 HSPD1 RANBP2 HP1BP3 ITGB4 EPB41L2 UBQLN4 ARHGAP18 CYLD NIPAL3 APPBP2 AADAT BCAR1 PAK4 WDR75 KLF7 C15orf40 KDM5B SOS2 ABHD3 RERE GPR19 SCAI FBXO28 C5orf24 MED18 GGNBP2 TRIQK HMGCS1 CSNK2A2 TXNDC15 LRATD2 ACTG1 PECR SF3B1 MICU1 VANGL1 GTF2IRD2B VAV2 CISD1 SSH2 CCDC85C CENPO SRSF9 HSP90B1 ATP13A3 CDC42BPA DBF4B ERGIC1 SPTBN1 DGKB STAU1 ERN1 ASXL3 VWA8 TMEM38B CMAS MAGED1 MTDH NOLC1 RPL38 CTNNB1 TCF4 TMLHE LYPLAL1 CD55 CCNK ACSF3 PSD3 RIF1 PPP1R12C DCBLD2 ROR1 PON2 PPP6R1 RASA3 PRRC2B TNFAIP6 SLC7A5 ATF2 AVL9 ENO1 MVB12B GPR137B CMIP DBN1 RGS12 UBTD2 VPS41 MARK4 DERL1 ADAR EIF1AX THSD4 NEDD4L TRAF3 CUL3 USP15 SETD7 PIK3C2A ALG6 REEP2 KIAA1958 PKN2 ZDHHC8 ZHX3 RNF144B LAMA5 ABCB7 LDHC JRK PCDHGA4 WDR70 NUP42 KIAA1586 PHF10 TXNDC16 MTX2 GART MCC RC3H2 NCOA2 WWP2 DPY19L4 ARHGEF7 TSG101 ANO10 CENPI CSNK1G3 SLC38A1 SEC23IP ECH1 HDAC8 TOP2B RPTOR TFDP1 AGTPBP1 VMA12 SULF2 IQGAP1 OTUD5 CRELD2 WWP1 FBXL5 PFN2 QSER1 NAP1L1 TMEM123 KCMF1 SERP1 ZNF37A INTS6 SERF1B SLC39A6 PPM1K CD99L2 CLIC4 UBE2O ZC3H8 SUPT3H TMEM14B NDUFA6 ARFRP1 RPA2 APC USP22 MET SYT7 RPL4 ISY1-RAB43 MEA1 ZNF138 SAMD12 CHD4 SLC25A36 CDADC1 MRPL47 ENOX2 CYB5B COPB1 POFUT4 TTC6 CAPN15

Column: NIHMS2185007-supplement-Table_S1.xlsx-Cell_line_Long-read_RNAfusion-Unnamed_3
Genes (1232): GTF3C2 SKP2 TMEM33 ANK3 SQSTM1 CMC1 ZNRF3 KDELR2 CLTC ASPH PRKAR1B ATG3 UNG FLOT1 TTC1 UBB DTWD1 IMMT HSPA8 ATF6 LCA5 NABP1 SUCLG1 TMEM161B NTN4 NCAPH BPTF U2AF1 MORF4L1 EBPL RACK1 TIMMDC1 CD164 NCAPG2 GTF2E2 ARRDC5 CKAP5 GNAS EXOSC10 MRPL9 CPT1A TAF4B SRSF1 CD36 TCP1 CRTC2 R3HDM1 SRSF11 MRPL52 SS18L1 SLC25A3 TUT7 HNMT RAB3IP HELZ TMEM64 PABPC1 C6orf141 C5 PPP2R5C EIF3B UBL7 NOP2 CMSS1 PARG MMADHC GRSF1 RNF166 BUB1 PAIP2 RPS20 NDUFV1 VRK1 WRNIP1 HACL2 FEZ2 SLC33A1 SRRM1 MKKS SPPL3 MID1 PCMT1 CERS5 ARID2 N4BP2L2 MACROD1 POLE2 CDC37 NT5C2 SMC4 TMEM126B SF3B1 AFG3L2 DTD1 HACL1 TSPAN4 RNH1 NCOA5 CAV1 REEP3 FNTA DYNC1H1 COA1 KCTD3 NSFL1C LMBR1 UBAP2L HSP90AA1 GHITM IWS1 RRP7A H2AZ1 KLC1 ABHD6 DLGAP5 EXOC2 ADPRHL1 TBL1XR1 RPL6 CENPK STAM2 ZNF81 NONO ZC3H13 MED4 PGD ZC3HAV1 OCIAD1 SUGP1 MICOS10 LRBA SNRPE EIF2S3 ASCC3 RPN2 ARMC3 ACAD10 KANSL2 CCZ1 YTHDF3 GMPS CHUK RPL7A SKA2 CD99 PGS1 MRPS6 LAPTM4B ABI1 NIN PPP2R2A GPHRA PLP2 MCCC1 ECI1 CABIN1 ATG5 PTGES3 GEMIN7 CENATAC ERH YWHAQ MMRN1 TRMT44 TPT1 OXCT1 PITX2 SRSF7 SUN1 SMCHD1 PEX5 SEC62 STYX PSTK RWDD1 ANKH RAP1A UPRT SCOC SORBS2 ATP5MF-PTCD1 ATL2 HNRNPL HNRNPH1 WDR41 KLHDC2 ZNF264 MBLAC2 MTRF1 DHX57 HNRNPH3 PGBD2 NUDT9 TEX10 PPHLN1 CDYL CCT4 SF1 TUBG2 WDR4 PANK2 PREB TACC3 WDR25 UTP4 PPM1D ENY2 PLPP4 EXOSC9 MAP2K5 ERCC8 MKNK1 EIF4A3 GMNN ADK MIPEP MTA3 FBXL4 TTC33 GUSB FARSB ELP1 SOS1 PDHX TYSND1 YAF2 DAZAP1 USP38 FBXO33 HP1BP3 PCCA UBE2D2 IQGAP2 ABI2 NUB1 ZNF451 GET4 TRPC4AP MEIS2 TXN AKAP1 CEP128 UBE2V2 MNAT1 CFAP96 MTDH RPL22 STK10 JPT1 TC2N ZFAND1 YBX3 UBAP2 RNASEL ELAVL1 MYC FGFR2 UMPS SFMBT1 SFPQ AKAP7 LPAR1 TCEAL9 PSMG3 DTYMK MTCH1 UBE2J2 EXOSC1 NARS1 UMAD1 ATP5PD TXNL4A MTCH2 ATG10 INF2 PFDN1 ASAH1 UQCRC2 SKA3 MTURN RAVER2 RAB10 KPNA1 TTC17 VPS13A MRPL15 TBCE GLS INTS6L FOXRED1 ERMARD ASAH2B OLA1 PEPD ELAVL2 GSK3A IARS1 HDGFL3 EFNA5 HEATR5B AGFG1 MRPS31 VMA21 GRB14 SPG7 COPB1 LANCL1 PTGR3 METAP1 RNF111 LARP1B BFAR ATP5MC2 PHF14 CCSER2 HNRNPDL TNPO1 FEM1B AP1G1 TMEM18 ZBTB1 KLHL24 GPI RHOT1 TMED10 RABGGTB RO60 FBLN1 MAPK9 BABAM2 PRAG1 THEM6 NDUFA8 PHKA2 NPIPB15 SNX5 MRPL40 MLLT3 GTF3C4 ZNRF2 FAM156B HAPSTR1 NDUFS4 RUFY1 ENO1 HERC2 ERI3 CCT8 PSMA3 DHRS7B ITPKB ATP13A3 NME1 RCC1 CHID1 FDPS COPS2 TFDP1 FAM216A STK38 SNX8 TSPAN13 MCM10 PLOD3 RFC5 TUT4 IPO11 IFNGR2 SCCPDH LDHB UBR1 NAA16 CDKN2A PARP16 CPQ ORC4 STX1A PRMT5 SET JAZF1 GNG4 CCT6A KLHL42 ADSL UBE2I RAB3GAP2 LEF1 BTBD3 ERO1A SLX9 MYSM1 UBA2 FNIP1 TEX2 PSMA7 TPR ARPC1A CFL1 MAPRE2 TGFB3 CNTROB TBC1D17 ZNF384 NIPSNAP2 PSMD9 GDI2 APPBP2 THOC2 ATP6V0E1 ATP5MF RABEP2 EBAG9 UBC EXT2 MINDY3 NDC1 TNIK DHX36 PRMT1 ST7L STMP1 CCNL1 PSMD2 GSK3B RALBP1 BTF3 RPL38 CCDC175 ZNF530 TMEM50B LMF1 TSC22D4 PIR STK26 SFSWAP MED27 THEM4 MCTP1 NUP210L FIGNL1 CARS2 CDX2 ANKRD10 H2AZ2 CENPU OXR1 CBFB TBPL1 PPP1CB PLPP1 SUPV3L1 ZNF519 FAM120AOS INTS8 SLC25A12 KIFBP EZH2 RBM39 WBP1 IFT74 FKBP1A ADD3 SMARCD1 ZNF638 ARIH2 CFAP141 CHCHD6 TOMM7 MFF BUB1B DCUN1D1 GNB1 B3GAT3 CUEDC1 SSR1 THOC7 UBE2G1 CLK1 OMA1 VTI1A PYGL SP3 ATG13 VAMP7 RIOK3 TBC1D31 TXNRD3 NCK1 STAG2 RRP15 CAPNS1 ANAPC5 BLOC1S2 ITCH RPS5 EPHX2 NADSYN1 STAU1 WWOX TGFBR1 SPICE1 VPS50 DNM2 ALG13 RNF146 CCM2 FIG4 SACK1D ATRX KLHDC4 RNF14 C5orf24 WWP1 NRIP1 PRPSAP1 UBA52 SMC2 DEK OSER1 PPP2R1A METTL13 AKR1A1 COBL CFAP68 EFTUD2 ATP2C1 EIF4A2 RNF13 EIF4G3 PSMB7 DIAPH1 NPLOC4 PPP3CB MTREX PSMD14 SSBP1 ZNF800 TRIP4 USP7 DBF4 CENPH RAB2A CD96 PDE1C TTC14 MPP3 YTHDF2 MAL2 ZXDC ARHGAP5 VMP1 DIAPH2 GSTCD OSBPL1A IL12A COPS4 MAP2K6 METTL23 MTA1 TG MCM3AP TRIT1 INTS7 VPS41 NTPCR MAN2C1 CREG1 LARP4B CLPTM1L ALG3 GTF2I SMAP2 PABPC4 SAAL1 RWDD3 TRAF3 PPP6R1 STX8 RABEP1 ZMYM2 ZER1 ATAD1 DPCD INTS6 ZFAND3 ALDH18A1 PPIL3 DUSP4 R3HCC1L MRPS28 LDHA SNRPB BECN1 CDC42 CCNYL1 ADCY3 MAD1L1 SYNJ2BP-COX16 STMN1 LONP2 PEX11A TRIM28 MSH3 RPL30 TBK1 BAD MRPS22 DAD1 METTL3 HLTF SNF8 NAF1 RPA2 LGALS4 SHLD2 TRMT13 RPS6KC1 HELLS IFT56 ANXA1 TCFL5 HPRT1 ME1 DDX24 ITM2B ZWILCH ARL6IP4 G2E3 LRRC8B ERO1B NDUFB4 ENSA GNAO1 LSM5 GTF2A2 PPIL2 VPS39 PIAS1 TCERG1 COX6A1 PDHA1 METTL25 UBR3 MRPS17 PRPF40A CCNB1IP1 MYL12A NFYB CMAS PDIA3 CTNNAL1 ACTR3 LPGAT1 HERC5 ULK4 DLAT ECHS1 SNU13 RAC1 DNAJC12 TAX1BP1 TM9SF4 PRPF3 MSRA CPNE1 C1QTNF12 CAPRIN2 DDX17 CYFIP1 DHX9 EEF1D GCSH ASNS STAMBP SPAG16 SH3YL1 SPEN USP16 GNG5 NPIPA3 FBH1 CLPP THUMPD3 RIDA DKC1 UQCRH IMMP1L C2CD5 GPHN PFDN4 ZFHX4 RAP1GDS1 CSTF3 YLPM1 RAD23B ADNP DNAJC11 MAPRE1 UBE2E2 API5 ANXA5 KCNT1 UBE2E3 NAP1L4 CSE1L IREB2 PARD3 FANCA HNRNPD CNNM2 PSMB2 RPRD1A RANBP1 PPP4R3B VWA5B1 USP13 RCL1 NKD1 CDK17 NT5C3A GTF2IRD1 SMAD2 PIGA LURAP1L SEMA3A GOLPH3L ITGB3BP E2F5 NEBL AP1S3 FANCI ACOT7 NPIPA1 CDC5L CSNK1G3 ABI3BP EGFR HSD17B12 POLA1 MYG1 CYRIB GLRX3 AP3B1 ARL14EP CAAP1 CD59 RBM18 STK39 SERPINE2 SLC25A39 SSR4 FASTKD1 ATP5F1A NRN1 RARS1 NT5DC2 RFC4 PSAT1 FGFR1OP2 DYNLRB2 CWF19L2 NUDT3 YWHAE COX11 INSIG2 NCAPG RNF128 NANS IFRD1 MICU1 UCHL3 CBX3 MRPS5 INTS9 RPL23 SNX2 TTLL1 SERGEF FYTTD1 SACM1L DNAJC15 TSEN54 MICU3 KIZ FKBP3 TMED5 C2orf42 PCID2 CCT5 ATP8A2 TOR1B APLP2 UBAC2 HSD17B7 SUCLA2 FAABTP SLC8B1 COA5 ATP8A1 SLC9D1 TASOR2 BTBD2 CEP83 PICALM COG1 ACVR2A SLC25A37 SND1 SMARCA4 AP4M1 MRPL47 TKFC NDUFA10 CEP152 ZBED4 SPAG6 MCPH1 UHRF2 KNTC1 SEC23B DDX5 CA10 NAA35 VPS26A YY1 CUX1 TOR1A PSPH DCUN1D5 SLC38A6 DHX32 ESD PHKA1 CYB5A SMYD3 MEAF6 NDUFS6 RBM4 PSPC1 TRAPPC12 PPIB POLD1 ARL6IP6 MRPS18A ARHGEF9 ATE1 SGPP1 CEP70 OSBPL9 KCNK9 PCGF3 MICU2 SHKBP1 ZNF207 DOCK7 DAP3 CAMK2B SERPINB6 BOLA3 VIPAS39 BAIAP2 LRATD2 SNX19 MT2A TPI1 ANXA4 GFUS RNF149 FLAD1 RNPS1 ZBTB18 PTPN12 SPIN1 ADGRL2 TFDP2 NARS2 PCNA TMEM106B GSS FARSA DUSP14 APOO CDC25B RPL24 TRIP6 ZNF138 CCDC50 CNRIP1 FANCG CHEK2 ASPSCR1 KHDRBS1 NDUFB2 CERK TSPO XPNPEP1 FSCN1 NDUFB10 SLC1A2 CHLSN ZNF280D KTN1 NDUFAF2 NUP155 GALNS SEPHS1 ZNF839 TMEM243 ZNF593 ALDOA KCNMB3 UBE2A ADAM22 LONRF1 SGTA SERP1 CLASP2 ARHGAP11B CREBZF AP3M1 CCNB2 COL15A1 METTL14 CPSF3 PSMC4 C6orf62 C16orf46 G3BP1 ABCC4 AGTPBP1 SMAD4 IVNS1ABP FYN ETV1 SBNO1 UQCC1 VGLL4 PKIA SCAF11 TIPIN CTBP1 ADH5 DCTD ATP1B3 CCND1 UQCR11 MYLK SPTY2D1 COX7A2 ACAP2 ATP5PF ANXA2 HINT1 FDFT1 TOP3A ZNF695 TSPAN3 ASCC1 NELFCD RPL27 CDK5RAP2 AK3 SLBP PPIA CAMK2D SATB2 FMN2 FAM133B RPLP0 MAP3K7 INIP GCLC TRAPPC3 CLN6 CATSPER2 SRM ZC3H8 DOCK3 HNRNPK PSMB1 CCDC186 CMC4 SLC30A9 POP5 NEDD4L UFM1 CMPK1 IFT38 NGLY1 GDAP2 ATP11C ITGB1BP1 PATL1 ATP5MJ ARCN1 ZNF331 CNOT10 MALT1 TAGLN2 SLC25A26 EIF4G2 HEY1 BLOC1S6 SLC44A1 HSD17B10 HBP1 SEMA3C SEPSECS CNOT1 FER1L6 EIF4A1 ATRAID ACSF3 FAM114A2 WDR11 ADGRV1 TIMM23 STAT5B ATIC UBA1 CNOT7 VKORC1L1 LBR IQCJ-SCHIP1 ODF2 RPL10 PPA2 STT3B ZNF577 KANK1 IDE NREP HOXA9 PGK1 RBPMS ZGRF1 PRKAG2 NIPAL3 PRMT3 SDF2 MRPL46 RER1 RBAK-RBAKDN PRKCA SEC24C PDIA6 BIRC2 XXYLT1 SQLE UBR4 COLEC11 ADIPOR1 PID1 ABCB10 CDK8 TSNARE1 MGST1 FAF1 SPDYA XPO1 COMMD10 METTL8 RHBDD1 LEMD3 PRKAA1 ATP13A2 RUSC1 MTX2 ABHD17C ZBTB35 ZDHHC4 SMARCAL1 IGF2BP3 EIF3H FKBP5 SLC45A4 ICA1 LYRM4 TASOR PTGES2 NDUFB6 CSDE1 TSLIG3C PRELID3B LCAT XPNPEP3 ROS1 UBA5 PTPRZ1 CHMP2B CCT2 WIF1 MRPL37 SPINK5 DDX46 RPL5 HIBADH ERCC3 PTPDC1 COMMD3-BMI1 ICE2 NIT2 TSC22D1 FAR2 SUPT3H B2M GPBP1L1 NUP160 TOMM40 TRRAP STK38L SRP9 PCSK7 ATAD3B FBXO3 CD44 LRRC37B PARP8 HSPA4 GPR75-ASB3 CALCOCO2 SLCO4A1 RPS4X HDAC4 SON TMSB10 DNAJC10 DHRSX MRFAP1 LNP1 RYR3 RPL35 AUP1 RPS2 TENT4B SEC31A ECHDC1 LANCL2 TNC EIF4B SDCBP PRKD3 USP48 VCP NOP53 HSPBAP1 MAEA WEE1 RSL1D1 XPOT POMP C11orf24 PRKCSH CCT3 MND1 MTPAP ZNF85 CXXC1 ACTG1 PARK7 SUCLG2 UBAC1 TLE4 ABR MCU NUP188 AOPEP THADA ZNF431 PAFAH1B1 UBE2L3 TELO2 RPL23A TMEM167A XRCC5 CDH2 VIL1 URI1 RTN4 XPC NUP42 AP2B1 S100PBP MDGA2 FKBP8 MRPL45 ASS1 NVL AMACR GCA RAP1B PSMD13 FMC1-LUC7L2 RPS15A GRK5 BTBD6 SPA17 RTN3 PFDN5 QPCT ENOSF1 DDX31 MRPS12 MLH1 PPFIA3 DYNLRB1 METTL18 ATP6V1H TPM3 GALK2 SAP30BP WDSUB1 OST4 BCAS3 CHCHD7 ZFAND6 WDR43 AIFM2 HSD17B11 CCNI RAF1 NACC1 POLL DDX39B RPL37A TSC2 MTHFD1 WDR20 CAND1 TAF9 TMEM230 EIF3M
